Paper: PMC12255780 (part 3 of 3)
Source: Rummagene, which extracts columns of genes from supplementary tables. Genes are given as human symbols even where the study used another organism, and not in the table's order.

Column: 41419_2025_7854_MOESM2_ESM.xlsx-L_DEGs_MLNvs_shARF-Unnamed_1
Genes (1794): AADAC, ABAT, ABCA2, ABCA8, ABCA9, ABCB1, ABCB11, ABCB4, ABCB5, ABCC11, ABCC2, ABCC4, ABCC9, ABCD2, ABCG4, ABI3, ABI3BP, ABL2, ACACA, ACHE, ACKR2, ACKR3, ACOD1, ACP6, ACP7, ACSM3, ACSS1, ACTBL2, ACTC1, ACTL10, ACVR1C, ADAM33, ADAMTS16, ADAMTS17, ADAMTS4, ADAMTS5, ADAMTS6, ADAMTSL1, ADAMTSL5, ADCK1, ADCY8, ADCYAP1, ADGRB2, ADGRE1, ADGRF1, ADGRG1, ADGRG3, ADGRL3, ADH4, ADHFE1, ADI1, ADIRF, ADM, ADM2, ADORA2A, ADRA1B, ADRA1D, ADRB1, ADTRP, AFF2, AFP, AGR2, AGT, AGTR1, AIM2, AK8, AKAP12, AKAP13, AKAP3, AKAP5, AKNAD1, AKR1B1, AKR1B10, AKR1B15, AKR1C1, AKR1C2, AKR1C3, AKR1E2, ALDH16A1, ALDH18A1, ALDH1A1, ALDH2, ALDH3A1, ALDH8A1, ALK, ALPK2, ALS2CL, AMOTL2, AMT, AMTN, ANGPT1, ANGPT4, ANK2, ANKRD1, ANKRD2, ANKRD22, ANKRD30A, ANKRD33B, ANKRD55, ANKRD7, ANO1, ANTXR2, AOX1, AP1M2, AP2B1, APLN, APOBEC3D, APOBEC3G, APOE, APOL1, APOL2, AQP3, AREG, ARFGEF3, ARG2, ARHGAP24, ARHGAP30, ARHGAP4, ARHGEF2, ARHGEF3, ARHGEF35, ARHGEF38, ARHGEF5, ARID1B, ARL4D, ARMC12, ARMC9, ARMCX6, ARNT2, ARRB1, ARSD, ARSG, ARSI, ARTN, ASB11, ASB13, ASB14, ASB18, ASB2, ASB5, ASB9, ASGR1, ASS1, ATE1, ATF3, ATG9B, ATL1, ATOH7, ATOSB, ATP13A5, ATP1B2, ATP6V0D2, ATP8A2, ATP8B1, AURKC, AVEN, AWAT2, AXIN2, B3GALT1, B3GALT5, B3GNT2, B3GNT7, B4GALNT2, B4GALNT4, BASP1, BATF2, BATF3, BCAN, BCAS1, BCAS3, BCKDHA, BCL2A1, BDKRB1, BDKRB2, BEND7, BEST1, BEST2, BEX1, BIK, BIRC7, BLVRB, BMP10, BMP3, BMP4, BMP5, BMPER, BRCC3, BRINP1, BRSK1, BSN, BSPRY, BTBD2, BTBD8, BTG3, BTNL9, C10orf67, C10orf90, C11orf86, C16orf89, C1QL4, C1QTNF2, C1QTNF3, C1QTNF5, C1R, C1orf105, C1orf116, C1orf54, C20orf141, C2CD4C, C2orf15, C2orf66, C2orf72, C3, C3AR1, C3orf52, C5, C5AR1, C6orf118, C6orf132, C7orf57, C8G, C8orf89, C9orf43, CA1, CA4, CA9, CABLES1, CABP1, CABYR, CACNA1G, CACNA1S, CACNB4, CACNG7, CADPS2, CALB1, CALCA, CALHM3, CALHM5, CAMK1D, CAMK4, CAMKMT, CAMP, CAPN12, CAPN3, CAPN8, CAPN9, CARD6, CARMIL3, CASP4, CASZ1, CAV2, CBX5, CBX8, CC2D2A, CCDC126, CCDC141, CCDC148, CCDC175, CCDC183, CCDC190, CCDC30, CCDC78, CCDC85A, CCIN, CCK, CCL2, CCL20, CCL22, CCL26, CCN1, CCN4, CCNA1, CCND1, CCNE1, CCNE2, CCT6B, CD177, CD22, CD274, CD38, CD40, CD53, CD68, CD79A, CD80, CD86, CD96, CDH12, CDH13, CDH19, CDH22, CDH24, CDH26, CDH3, CDH5, CDH6, CDK20, CDK5RAP2, CDKN1A, CDKN2D, CDSN, CEACAM3, CEACAM5, CEACAM6, CEBPB, CELSR2, CEMIP, CEND1, CENPVL1, CENPVL2, CENPVL3, CES1, CFAP126, CFAP44, CFAP45, CFAP58, CFAP70, CFAP97D1, CFHR1, CGA, CGB5, CGB7, CGB8, CGREF1, CHAC1, CHD5, CHGA, CHRM3, CHRNA1, CHRNA6, CHRNA7, CHRNA9, CHRNB1, CHST5, CIBAR1, CIBAR2, CIDEC, CILP, CILP2, CKMT2, CLCA2, CLCNKB, CLDN10, CLDN12, CLDN14, CLDN16, CLDN2, CLDN23, CLDN3, CLDN6, CLEC12B, CLEC18A, CLEC18B, CLEC19A, CLEC1A, CLEC1B, CLEC2B, CLEC5A, CLEC7A, CLIP4, CLMN, CLTRN, CLXN, CLYBL, CMBL, CMKLR2, CNGB1, CNIH2, CNN1, CNN3, CNNM1, CNTN5, CNTNAP2, COBL, COCH, COL11A1, COL15A1, COL18A1, COL1A1, COL1A2, COL4A3, COL4A4, COL4A5, COL5A2, COL6A1, COL6A3, COL8A2, COLEC10, CORIN, CORO6, COX6B2, COXFA4L3, CP, CPA2, CPA4, CPNE6, CPPED1, CPQ, CPS1, CPZ, CREB3L1, CREB3L3, CREB5, CREM, CRLF1, CRYBG2, CSF2, CSF3, CSGALNACT1, CSGALNACT2, CSMD2, CSMD3, CSPG4, CSRNP1, CSRP3, CSTA, CTAG2, CTAGE15, CTAGE4, CTAGE8, CTH, CTSV, CX3CL1, CXCL1, CXCL17, CXCL2, CXCL3, CXCL6, CXCL8, CXCR4, CYB5D2, CYB5R2, CYBB, CYGB, CYP11A1, CYP19A1, CYP26B1, CYP4F11, CYP4F3, CYS1, CYTIP, DACT1, DACT3, DAND5, DAPP1, DAW1, DCC, DCLK1, DCSTAMP, DCT, DDI2, DDIT3, DDX10, DDX60L, DENND1A, DENND1C, DENND2C, DEPTOR, DET1, DGCR6, DHH, DHRS2, DIO2, DIRAS3, DIS3L2, DKK3, DLC1, DLX2, DLX5, DMBX1, DMRT1, DMRT3, DNAAF1, DNAH1, DNAH10, DNAH17, DNAH5, DNAH7, DNAH8, DNAJB4, DNAJC5G, DOCK8, DOK4, DOK7, DPP4, DRC1, DRC10, DRGX, DSE, DUSP1, DUSP10, DUSP21, DYRK3, EBF1, EBI3, ECM1, EDN1, EDN2, EEFSEC, EEPD1, EFEMP1, EFHD1, EFNB3, EFR3B, EGFL7, EGR1, EGR2, EGR3, EGR4, EHD2, EHD3, EID3, EIF5A2, ELAPOR1, ELOVL3, ELOVL4, ELOVL6, EMID1, EMP2, ENAM, ENPEP, ENPP2, ENPP3, ENTPD2, ENTPD7, EOMES, EPGN, EPHA10, EPHB6, EPHX2, EPS8L1, EPSTI1, EREG, ERGIC1, ERMARD, ERMN, ERMP1, ESR1, ESRRB, EVA1A, EVI2A, EVI2B, EVX1, EXOC4, F2R, F2RL2, F2RL3, F3, F5, FAAH, FAHD2B, FAM124B, FAM131B, FAM133A, FAM135B, FAM13C, FAM171B, FAM177B, FAM20A, FAM24B, FAM25A, FAM3D, FAM78B, FAM9B, FASLG, FAXDC2, FBXL17, FBXO25, FBXO40, FBXO48, FBXW4, FCGBP, FCGR2A, FCGR2B, FCGR3B, FCMR, FCRLA, FCRLB, FER1L6, FERMT3, FEZ1, FEZF1, FGB, FGD3, FGD4, FGD6, FGF14, FGF16, FGF19, FGF20, FGF21, FGF5, FGFBP1, FGFR4, FGG, FGL2, FIBIN, FILIP1, FKBP7, FLI1, FLNC, FLRT1, FLRT3, FLVCR2, FMNL1, FMR1NB, FN1, FNDC10, FNDC11, FNDC4, FOS, FOSB, FOXA3, FOXD3, FOXD4, FOXG1, FOXL2NB, FOXQ1, FREM1, FRG2C, FRMD3, FRZB, FSIP2, FSTL3, FSTL4, FTCDNL1, FUT1, FUT3, FYB1, GAB3, GABARAPL1, GABRA1, GABRA6, GABRG3, GABRQ, GAL, GAL3ST1, GAL3ST4, GALC, GALNT10, GALNT14, GALNT18, GALNT5, GALNT9, GAREM2, GARIN1B, GARIN5A, GASK1B, GAST, GBP5, GBP6, GBP7, GBX2, GCKR, GCLM, GCNA, GCNT3, GDA, GDAP1L1, GDF1, GDPD1, GFRAL, GGT1, GIPC2, GIPC3, GIPR, GJA9, GJB2, GJB3, GJB5, GKN2, GLA, GLB1L2, GLB1L3, GLI3, GLIPR1, GLP2R, GLRA3, GLYATL2, GLYATL3, GMDS, GMFG, GNA14, GNG11, GNG7, GNGT2, GNRH1, GOLGA8O, GOLGA8S, GOLGA8T, GP9, GPC2, GPC6, GPD1L, GPHN, GPLD1, GPR132, GPR137C, GPR162, GPR3, GPR35, GPR37L1, GPR39, GPR4, GPR65, GPR68, GPR84, GPRASP3, GPRC5A, GPRIN3, GPSM3, GPX2, GRAMD1B, GRAP, GREM1, GRIN3B, GRPR, GSDMC, GSG1, GSTM5, GTPBP2, GTSF1L, GUCY2D, GYPC, GYS2, H2AB1, H2AB3, H2AC13, H2AC25, H4C9, HACD4, HAP1, HAPLN1, HAS2, HAS3, HBEGF, HCN3, HDAC9, HECW1, HELZ2, HEPHL1, HES1, HES2, HGF, HHIP, HHIPL2, HKDC1, HLA-DPB1, HLCS, HMCN2, HMGCS2, HMOX1, HMSD, HNF4A, HOXA1, HOXA13, HOXA5, HOXA6, HOXA7, HOXB13, HOXB2, HOXB3, HOXB4, HOXB5, HOXB6, HOXB7, HOXB8, HOXB9, HOXC10, HOXC11, HOXC5, HOXC6, HOXC8, HOXC9, HOXD1, HOXD13, HPCAL4, HPD, HPGD, HPSE, HRG, HS6ST3, HSD17B13, HSD17B2, HSH2D, HSPA2, HSPG2, HTR1D, HTR1E, HTR2B, HTR7, HTRA1, HTRA3, HUS1B, HVCN1, HYAL1, ICAM1, ICAM2, IDO1, IER3, IFFO1, IFI6, IFNG, IFRD1, IGDCC4, IGF2, IGF2BP1, IGFBP2, IGFBP3, IGFBP5, IGFBP7, IGFN1, IL11, IL12A, IL13RA2, IL18BP, IL1A, IL1B, IL1R1, IL1R2, IL20RB, IL24, IL33, IL33R, IL34, IL36A, IL40, IL6, IL7R, IMMP2L, INHBA, INSL4, INSM2, IQCF1, IQGAP2, IRF6, IRF7, IRGM, IRS2, IRX5, ISL2, ISX, ITGA1, ITGA4, ITGA5, ITGB4, ITGB7, ITGBL1, ITK, JAG2, JAM2, JAM3, JDP2, JPH4, KAT14, KAT2B, KAZALD1, KAZN, KBTBD8, KCNB1, KCNC3, KCNE4, KCNF1, KCNH3, KCNH5, KCNJ12, KCNJ15, KCNJ2, KCNK10, KCNK9, KCNMB2, KCNN4, KCNQ2, KCNS3, KCNU1, KCTD4, KDM4B, KDR, KIAA0319, KIAA0825, KIAA1210, KIAA1755, KIF12, KIF21B, KISS1, KISS1R, KL, KLC3, KLHDC7B, KLHL6, KLRC1, KLRC2, KLRG1, KMO, KPNA7, KPRP, KREMEN1, KRT16, KRT17, KRT20, KRT34, KRT39, KRT6B, KRT79, KRT81, KRT83, KRT86, KRT9, KRTAP1-3, KRTAP1-5, KRTAP13-2, KRTAP19-5, KRTAP2-3, KRTAP20-2, KRTAP21-2, KRTAP3-1, KRTAP3-2, KRTAP4-12, KRTAP4-4, KRTAP4-9, KRTAP7-1, KRTCAP3, KYNU, L1CAM, LACC1, LAD1, LAMA1, LAMA4, LAMB3, LAMB4, LAMP3, LARS2, LAT2, LAX1, LBH, LCA5, LCE5A, LCK, LCN2, LEPR, LFNG, LGI1, LGR5, LHPP, LHX2, LHX4, LILRB1, LIM2, LIMA1, LIMCH1, LIMD2, LMOD3, LOXL1, LPP, LRG1, LRMDA, LRP1B, LRP2, LRP5, LRRC15, LRRC3, LRRC31, LRRC4B, LRRC66, LRRC69, LRRC75A, LRRC75B, LRRN3, LRRN4, LSAMP, LY6G5B, LY6K, LY9, LY96, LYPD1, LYPD3, LYPD6, LYZ, MAB21L3, MACROD1, MACROD2, MAFA, MAFF, MAFG, MAFK, MAGEA9B, MAGEC2, MAGI1, MALL, MAML2, MAML3, MAMLD1, MANEAL, MAOB, MAP1LC3A, MAP2, MAP2K6, MAP3K15, MAP3K7CL, MAP4K1, MAP7D3, MAPT, MARCOL, MARVELD3, MATN1, MATN3, MATN4, MBOAT4, MCAM, MCF2L2, MCMDC2, MCTP2, MDGA1, MDH1B, ME3, MEIOB, MEIS3, MELTF, MEP1B, MFAP2, MFSD2A, MICB, MINAR1, MIOX, MISP, MITF, MLF1, MLLT11, MME, MMP10, MMP12, MMP19, MMP20, MMP28, MMP3, MOB3C, MORN3, MOXD1, MPP4, MPZ, MPZL2, MROH2A, MRPL48, MS4A2, MS4A3, MSI1, MSI2, MSLN, MSMP, MSRA, MSTN, MTMR11, MUC19, MUC5B, MUC7, MUSK, MXD1, MYBPC1, MYC, MYCN, MYCT1, MYEF2, MYEOV, MYH14, MYO15B, MYO16, MYO1D, MYO1E, MYO7B, MYOC, MYOZ2, MYRIP, MZB1, NACAD, NAIP, NALF1, NAP1L3, NAV3, NCF2, NDN, NDP, NEBL, NEFL, NEK10, NEK5, NELL2, NEURL1, NEURL3, NEUROG2, NFE2, NFIA, NFIX, NGEF, NHS, NIPAL2, NIPSNAP3B, NKAIN1, NKAIN2, NKAIN3, NKX2-1, NLGN4X, NLRC4, NLRP1, NLRP10, NLRP11, NLRP12, NLRP3, NME5, NMNAT2, NMNAT3, NNMT, NOG, NOS3, NOTCH3, NOTUM, NPAS2, NPFFR1, NPFFR2, NPIPA3, NPIPB8, NPR1, NPW, NR1I2, NR4A1, NR4A2, NRCAM, NRG1, NRG2, NRG4, NRN1L, NRP1, NT5C2, NT5DC1, NTMT2, NTN1, NTN5, NTNG2, NTRK1, NTRK2, NTSR1, NWD1, NXN, NXPH3, NYAP1, ODAPH, ODF1, OLAH, OLFM2, OLFML3, OLR1, OMA1, ONECUT3, OR14A2, OR14K1, OR2A7, OR2M3, OR2M4, OR6F1, OR8D1, OSBPL5, OSCAR, OSGIN1, OTOF, OTOGL, OTOP2, OTUD7A, OXCT2, P2RX5, P2RY6, PABIR3, PALM3, PANX2, PAPPA, PAQR9, PARD3B, PARD6B, PARP4, PARVB, PAX5, PBX4, PCDH10, PCDH11X, PCDH12, PCDH15, PCDH17, PCDH7, PCDHB1, PCDHB12, PCDHB3, PCDHGA11, PCDHGA2, PCDHGB2, PCDHGB4, PCDHGB7, PCSK1, PCSK5, PCSK9, PDCD1LG2, PDE1B, PDE1C, PDE8B, PDGFRB, PDPN, PEAR1, PEG3, PELI1, PGC, PGF, PGR, PHACTR3, PHF1, PHOSPHO1, PI16, PI3, PIANP, PIEZO2, PIK3AP1, PIK3C2G, PIK3CD, PINLYP, PITX3, PIWIL1, PKDCC, PKHD1, PKIB, PLA2G4D, PLAAT2, PLCB4, PLCH1, PLCH2, PLCXD2, PLCXD3, PLCZ1, PLD1, PLET1, PLIN4, PLK1, PLK2, PLK3, PLLP, PLN, PLPP4, PLPP7, PLPPR4, PLVAP, PMFBP1, PNMA2, PNPLA4, PODXL2, POF1B, POLN, POU2F2, PPA2, PPARGC1A, PPBP, PPDPFL, PPL, PPM1E, PPM1H, PPM1J, PPP1R15A, PPP1R1B, PPP1R3A, PPP2R2B, PPP4R4, PPY, PRAC1, PRDM1, PRDM9, PRDX2, PRKAR1B, PRKCA, PRKN, PRND, PROM1, PROM2, PROSER2, PRPH, PRR15, PRR5, PRRT4, PRSS22, PRSS8, PRTFDC1, PRUNE2, PSD2, PSD3, PSG5, PSG6, PSG9, PTAFR, PTCHD1, PTGIR, PTGR1, PTGS2, PTHLH, PTN, PTPN18, PTPN22, PTPRC, PTPRCAP, PTPRD, PTPRN, PTPRO, PTPRR, PTPRZ1, PURG, PXDN, PXDNL, PYCR3, PYGB, QPCT, QTMAN, RAB15, RAB3B, RAB42, RAB6B, RAET1L, RAMP1, RAPGEF3, RASEF, RASGEF1C, RASGRP2, RASGRP3, RASL10A, RASL11B, RASSF2, RASSF9, RBKS, RBM11, RBM24, RBM3, RBP7, RBPJL, RCAN2, RCOR2, RDH12, REEP2, REG4, RELL1, RELT, REN, RFLNB, RFPL4A, RFX8, RGCC, RGMB, RGS14, RGS18, RGS22, RGS4, RGS7, RGS9, RHAG, RHBG, RHEBL1, RHOJ, RHOU, RIPOR2, RIPOR3, RIPPLY2, RIT1, RLBP1, RND1, RND3, RNF103-CHMP3, RNF122, RNF152, RNF212, RNF222, RNF223, ROR1, RORB, ROS1, RPGRIP1, RPRM, RRAS2, RSAD2, RSPH4A, RTBDN, RTL9, RTN1, RUNX1T1, RUNX2, RUSC2, RYR3, S100A14, S100A2, S100A5, S100A9, S100P, S1PR1, S1PR5, SACK1A, SACK1B, SACK1D, SACK1G, SAMD14, SAMD9, SAMD9L, SAMSN1, SANBR, SAPCD2, SAT1, SAYSD1, SBK1, SBK2, SCARA5, SCARB1, SCD, SCFD2, SCN1A, SCN3A, SCNN1A, SDCBP2, SDS, SEC14L5, SELPLG, SEMA3D, SEMA3F, SEMA3G, SEMA5A, SEMA6A, SEMA6B, SERGEF, SERPINB2, SERPINB7, SERPINF2, SERPING1, SESN2, SFRP1, SFRP2, SGIP1, SGK1, SGSM1, SH2D1A, SH2D1B, SH2D2A, SH2D3A, SH2D3C, SH3GL2, SH3GL3, SH3RF3, SH3YL1, SHANK3, SHF, SI, SIDT1, SIGLEC9, SIMC1, SIRPB2, SIX3, SLAMF9, SLC10A4, SLC12A8, SLC13A4, SLC14A1, SLC15A1, SLC15A3, SLC16A9, SLC17A7, SLC1A3, SLC22A1, SLC22A16, SLC25A18, SLC25A21, SLC25A25, SLC25A27, SLC25A34, SLC26A3, SLC26A8, SLC27A2, SLC29A4, SLC2A10, SLC2A3, SLC30A1, SLC30A3, SLC35D3, SLC38A3, SLC38A4, SLC40A1, SLC43A3, SLC44A4, SLC46A1, SLC4A1, SLC4A4, SLC4A9, SLC52A1, SLC5A11, SLC66A1, SLC7A7, SLC8A2, SLC9A2, SLCO4A1, SLCO4C1, SLCO6A1, SLITRK3, SLN, SLPI, SMAD6, SMIM18, SMIM29, SMIM34, SMIM43, SMIM5, SMR3B, SMYD3, SNAI3, SNAP91, SNAPC1, SNN, SNORC, SNTB1, SORL1, SOX15, SP140, SP6, SPACDR, SPANXA1, SPANXA2, SPANXB1, SPANXC, SPANXD, SPANXN4, SPARC, SPATA31H1, SPATA4, SPEF1, SPHK1, SPINK1, SPINK13, SPINK2, SPINK4, SPINK5, SPINK6, SPINK7, SPMAP2, SPMAP2L, SPN, SPNS2, SPNS3, SPP1, SPRED3, SPSB1, SPTLC3, SPX, SREK1IP1, SRGAP3, SRGN, SRPX2, SRRM3, SRXN1, SSMEM1, SSTR1, SSTR2, SSTR5, ST6GAL1, ST6GAL2, ST8SIA4, ST8SIA5, STAT2, STAT6, STEAP1B, STEAP3, STEAP4, STK17B, STK26, STK39, STMN3, STMND1, STRA6, STX11, STXBP6, STYK1, SULF2, SULT1C2, SULT1E1, SUMF1, SUN3, SUSD3, SVEP1, SYN2, SYNC, SYNGR3, SYNPO, SYNPO2, SYT11, SYT13, SYT9, SYTL5, TAAR1, TACC2, TACR1, TAF13, TAFA3, TAGLN, TAGLN3, TAS1R3, TBC1D22A, TBC1D5, TBX4, TBXAS1, TCEA3, TCF7, TCIM, TCN1, TCP10L, TCTN1, TEAD3, TECTB, TEF, TENM1, TENM4, TENT5B, TEX12, TEX36, TEX50, TFAP4, TFF1, TFF2, TFPI2, TG, TGFBI, TGIF2LX, THEM6, THEMIS2, THSD1, TIE1, TIMP4, TINAGL1, TIPE3, TLL1, TLR1, TLR10, TLR6, TM4SF1, TM4SF19, TM4SF20, TMC6, TMC8, TMEFF1, TMEM117, TMEM129, TMEM139, TMEM140, TMEM150C, TMEM171, TMEM178A, TMEM184A, TMEM190, TMEM198, TMEM200B, TMEM217, TMEM239, TMEM255A, TMEM265, TMEM35A, TMEM40, TMEM71, TMEM92, TMOD1, TMPRSS11B, TMPRSS11F, TMPRSS15, TMPRSS3, TMPRSS7, TMSB15A, TMT1B, TNF, TNFAIP3, TNFAIP6, TNFRSF13B, TNFRSF14, TNFRSF9, TNFSF14, TNFSF15, TNFSF18, TNFSF9, TNIP3, TPM4, TRAP1, TRAPPC9, TREML4, TREX2, TRHR, TRIM10, TRIM29, TRIM34, TRIM40, TRIM54, TRIM6, TRIM7, TRIM9, TRPC3, TRPC5OS, TRPM6, TRPV2, TRPV3, TRPV6, TSKS, TSLP, TSPAN15, TSPAN18, TSPAN19, TSPAN2, TSPAN8, TSPEAR, TSPYL5, TSSK3, TTC28, TTC6, TTC9, TTN, TVP23A, TXNDC5, TXNRD3, TYMP, UBASH3A, UCP1, UFSP1, UGT1A1, UGT1A8, UGT2A1, UGT2B17, ULBP2, UNC13B, UNC13C, UNC13D, UNC5C, UNC5D, UPB1, UPK1B, UPK3BL1, UPP1, USP2, USP44, UTS2, UTS2B, VASH1, VAV1, VCAM1, VCAN, VCX2, VGLL3, VILL, VIP, VNN1, VNN2, VPS9D1, VSIG2, VSTM1, VWA1, VXN, WASF3, WIPF1, WNT11, WNT5B, WNT8B, WWP2, XXYLT1, YPEL4, ZBTB12, ZBTB34, ZBTB43, ZC3H12A, ZC3H12B, ZCCHC12, ZDHHC11, ZDHHC11B, ZDHHC15, ZDHHC18, ZEB2, ZFAND2A, ZFP2, ZFP36L1, ZNF114, ZNF233, ZNF33B, ZNF385A, ZNF467, ZNF469, ZNF497, ZNF512, ZNF560, ZNF568, ZNF618, ZNF648, ZNF697, ZNF699, ZNF829, ZNF837, ZNF878, ZYG11A, ZYX
